Paper: PMC11348467
Source: Rummagene, which extracts columns of genes from supplementary tables. Genes are given as human symbols even where the study used another organism, and not in the table's order.

Column: CPD-30-1995.nxml-Table_1-Markers
Genes (9): ALCAM, CD14, CD34, CD44, CDH5, ITGB1, NT5E, PTPRC, THY1
